Source: Rummagene, which extracts columns of genes from supplementary tables. Genes are given as human symbols even where the study used another organism, and not in the table's order.

Genes (256): ABHD17C ACACA ADAM15 ADGRL3 ADTRP AK8 AKT3 ALDOA ALKAL2 ASH1L ASNS ATAD2B ATG10 ATP2A1 ATRNL1 ATXN1L AUTS2 BACH2 BANK1 BARHL2 BHLHE22 BLK BMAL1 BNC2 BRSK2 CACNA1C CACNA1D CADM2 CAMKMT CARMIL1 CCDC171 CCDC6 CD276 CD34 CDH2 CDH8 CDK19 CEP170 CHADL CLDN23 CNTN2 CPEB3 CRYBA1 CTNNA1 CUL3 CYP2D7 CYP7B1 DCDC1 DEFB135 DEFB136 DENND1A DGKI DIPK2A DNAJB1 DPYSL4 DSTYK DUS3L EBF1 ECE1 EFNA3 EGR2 EIF4G3 EMB ENTREP3 EP300 EPHA5 ERI1 ESRRG ETF1 EXD3 EXOSC1 FAM120B FAM167A FARP1 FDFT1 FES FIGN FOXN3 FOXP1 FOXP2 FRAT1 FURIN GABRA2 GABRB1 GABRG1 GABRG3 GALNT7 GATA4 GPC6 GRIN2A GRIN2B H1-2 H2AC6 H2BC13 H2BC15 H2BC5 HCN1 HELZ HFE HIBADH HIVEP1 HP1BP3 HTR4 HYDIN IGF1 IGFBP7 INPP4B IP6K3 IPO11 KCNAB1 KCNC1 KHDC4 KIAA1328 KIF17 LARGE2 LRFN2 LRRC4C MACIR MACROD2 MAP2 MAPK1 MARK3 MEX3A MFHAS1 MKRN1 MPPED2 MRPL11 MRTFA MSRA MSRB3 MSTO1 MTMR9 NCOR1 NEO1 NF1 NFASC NFIA NGEF NLGN1 NMD3 NOA1 NPAS4 NRXN3 NUDT22 OLFM1 OR5V1 ORC5 PARPBP PC PCDH7 PGBD1 PHC2 PHF21A PHLPP2 PIGL PIP5K1B POLR2B POM121L2 PPA2 PPM1F PPP1R13B PRAG1 PRKCB PRSS51 PRSS55 PTCH1 PTPRF RAB11FIP4 RANGAP1 RASGRF2 RBFOX1 RBM19 RBX1 REST RGS17 RGS6 RIT1 RNGTT RP1L1 RUNX1T1 RYR2 SCAND3 SCMH1 SDCCAG8 SDK1 SEMA3F SEMA6D SETBP1 SGF29 SHISA6 SIL1 SIX3 SLC12A5 SLC12A9 SLC17A4 SLC24A2 SLC39A8 SLC43A3 SLC4A11 SND1 SOX6 SOX7 SPINK2 SPRY2 SSR2 ST18 STAG1 STK24 STK32C STPG2 SUMF1 SYT11 TAC1 TANC2 TBCA TCF20 TCF4 TECR TET2 TET3 THBS3 TMEM132B TMEM242 TNFRSF11B TNKS TNRC6B TOX TRA2B TRHDE TRIM27 TRMT61A TSHZ2 TSHZ3 TSNARE1 TTC19 UBQLN4 UQCRH USPL1 VRK1 WASHC3 WBP2NL WDPCP XKR6 XPNPEP3 YWHAE YWHAZ ZBTB10 ZBTB20 ZC3H7B ZDHHC5 ZFYVE21 ZG16 ZNF362 ZNF536 ZNF568 ZNF800
Column: ADB-29-e13365-s002.xlsx-ST7-Unnamed_10

Genes (145): ABHD17C ACACA ADGRL3 AK8 ALDOA ALKAL2 ATAD2B ATRNL1 AUTS2 BACH2 BHLHE22 BMAL1 BNC2 BRSK2 CACNA1C CACNA1D CADM2 CCDC171 CCDC6 CD276 CD34 CDH2 CDH8 CDK19 CPEB3 CRYBA1 CUL3 DENND1A DGKI DIPK2A DNAJB1 DUS3L EBF1 EGR2 EIF4G3 EMB EP300 EPHA5 ESRRG ETF1 EXD3 FAM120B FARP1 FIGN FOXN3 FOXP1 FOXP2 FURIN GABRA2 GABRB1 GABRG3 GALNT7 GPC6 GRIN2A GRIN2B HELZ HIBADH HIVEP1 HTR4 HYDIN INPP4B IP6K3 IPO11 KCNAB1 KCNC1 KIAA1328 LRFN2 LRRC4C MACIR MACROD2 MAP2 MAPK1 MKRN1 MSRB3 MTMR9 NEO1 NF1 NFASC NFIA NGEF NLGN1 NRXN3 NUDT22 OLFM1 ORC5 PARPBP PHC2 PHF21A PIGL PIP5K1B PPP1R13B PRKCB PTCH1 PTPRF RBFOX1 RBM19 REST RGS17 RGS6 RNGTT RUNX1T1 RYR2 SCMH1 SDCCAG8 SDK1 SEMA6D SETBP1 SHISA6 SLC12A5 SLC12A9 SLC24A2 SLC39A8 SLC4A11 SOX6 SPRY2 ST18 STAG1 STK32C STPG2 SUMF1 TAC1 TANC2 TBCA TET2 TET3 THBS3 TMEM132B TMEM242 TNFRSF11B TRA2B TRHDE TSHZ2 TSHZ3 TSNARE1 UQCRH USPL1 VRK1 WDPCP YWHAE YWHAZ ZBTB10 ZBTB20 ZDHHC5 ZNF536 ZNF568
Column: ADB-29-e13365-s002.xlsx-ST8-Unnamed_10

Genes (271): ABHD6 ACSS1 ACSS3 ACTR1B ADH1B ADH1C ADH7 AGBL1 AGBL5 ALPK1 ANKRD36 AP1G1 ARAP2 ARHGAP15 ARHGAP27 ARID4A ARL17B ARMH4 ASPHD1 ATP1B2 AUTS2 BABAM2 BANK1 BAZ1B BEND4 BUD31 C2orf15 CAB39L CADM2 CALB2 CBX5 CCDC33 CDH11 CDH18 CDH4 CDK12 CELF1 CENPE CHRNA5 CIC CLDN25 CLN3 CORO1A CPNE4 CPS1 CRHR1 CUL3 CYP1A2 CYP3A43 DAB1 DACT1 DAG1 DAPP1 DESI1 DNAH2 DNAJC30 DOK7 DPP4 DPP6 DPYSL5 DRD2 DTD1 EFNB3 EHBP1 EIF2B4 EIF2B5 EIF4E ELAVL2 ETFA EXOG FAF1 FAIM2 FANCL FBXL20 FGF21 FIBCD1 FNBP4 FNDC4 FOXP1 FST FTO FUT1 FUT2 FZD9 GCKR GDF15 GIP GPN1 GPR139 GPR26 HGFAC HMGA2 HORMAD2 HS3ST2 HTT HYDIN IFT172 IGF2BP1 IGSF9B IL27 INPP4A INPP4B ITGAL IZUMO1 KANSL1 KIF26A KLB KLHL29 KLHL5 LAMTOR3 LARP7 LBH LIAS LINGO1 LMX1A LPCAT4 LRPPRC LSAMP MANBA MAPK3 MAPT MAST2 MDGA1 METAP1 MGAM MLF2 MLXIPL MMEL1 MMRN1 MRPL33 MSANTD1 MTTP MVP MYBPC3 MYT1L NCAM1 NEGR1 NF1 NFATC2IP NFE2L2 NFKB1 NKAIN1 NR5A1 NREP NRXN3 NSF NUCKS1 NUP160 NUPR1 OLA1 ONECUT2 ORC5 OTX1 OTX2 PAX2 PBX1 PDE4B PGPEP1 PHC2 PHLPP2 PKD1L3 PKHD1 PLXNA4 PMFBP1 PMM1 POLR3H POU2F2 POU6F2 PPCDC PPM1G PPP4C PRR30 PSMC3 PTGER3 RAB11FIP4 RABGAP1L RALGPS1 RANGAP1 RAP1GDS1 RASA2 RASGRF2 RASIP1 RBM6 RFC1 RGS12 RMC1 RPS6KA5 RPTOR RSPO2 RUNX1T1 SACK1E SBK1 SCAPER SCN8A SECISBP2L SEMA6D SERPINA1 SEZ6L2 SH2B1 SHBG SHROOM3 SIX3 SLC30A3 SLC39A13 SLC39A8 SLC4A1AP SLC4A8 SLC5A11 SLC5A6 SLC75A1 SLF2 SMIM14 SNTB2 SORL1 SP8 SPATA31H1 SPI1 SREBF1 SRR ST8SIA3 STAT6 STK33 STPG2 SULT1A1 SYT14 TANK TAOK2 TBC1D10B TBX6 TCAP TCF4 TEF TENM2 TET3 TINAG TMEM131 TMEM156 TMEM161B TMEM33 TMPRSS5 TNFSF12 TNRC6A TOM1L2 TP53 TRIM66 TRPC7 TRPS1 TSPAN5 TTC12 TXNL4B UBE2K UGDH USP28 UTP25 VPS37D VPS4A VRK2 WASF3 WDPCP WDR19 WNT3 WRAP53 XRCC6 XYLB ZAP70 ZBTB37 ZNF19 ZNF24 ZNF48 ZNF512 ZW10
Column: ADB-29-e13365-s002.xlsx-ST10-Unnamed_10

Genes (124): ABHD6 ACSS1 ACSS3 ACTR1B ADH1B AGBL1 ARAP2 ARHGAP15 ARID4A AUTS2 BANK1 BEND4 BUD31 C2orf15 CAB39L CADM2 CBX5 CCDC33 CDH18 CDH4 CHRNA5 CIC CPNE4 CPS1 CUL3 DAB1 DPP4 DPP6 DRD2 DTD1 EHBP1 EIF2B5 ELAVL2 EXOG FBXL20 FIBCD1 FOXP1 FST FTO GCKR GPR139 HMGA2 HORMAD2 HS3ST2 IGF2BP1 INPP4A INPP4B IZUMO1 KIF26A KLB KLHL29 LBH LINGO1 LMX1A LPCAT4 LSAMP MAPT MAST2 MDGA1 MGAM MLF2 MLXIPL MMEL1 MMRN1 MSANTD1 MYT1L NCAM1 NEGR1 NF1 NFE2L2 NKAIN1 NR5A1 NREP NRXN3 NUCKS1 OLA1 ORC5 OTX2 PBX1 PDE4B PGPEP1 PHC2 PLXNA4 POLR3H POU6F2 PTGER3 RABGAP1L RALGPS1 RASA2 RASGRF2 RBM6 RMC1 RPS6KA5 RPTOR RSPO2 RUNX1T1 SCAPER SCN8A SECISBP2L SEMA6D SERPINA1 SHROOM3 SLC39A13 SORL1 SP8 SRR ST8SIA3 STAT6 SYT14 TANK TBC1D10B TCF4 TENM2 TET3 TINAG TNFSF12 TNRC6A TOM1L2 TRIM66 TRPC7 TRPS1 VPS4A WASF3 ZNF24
Column: ADB-29-e13365-s002.xlsx-ST11-Unnamed_10

Genes (27): ACTN2 ADH1B ADH1C ARHGAP15 ARID4A BANK1 C4orf17 DRD2 FANCL FTO GCKR ITGA1 KLB KRTCAP3 MTTP PDE4B PPP4C RHOA SEMA6D SIX3 SLC39A8 SORL1 SPRED2 SRFBP1 TRMT10A ZDHHC5 ZNF512
Column: ADB-29-e13365-s002.xlsx-ST12-Unnamed_10

Genes (18): ACTN2 ADH1B ARHGAP15 ARID4A DRD2 FTO GCKR ITGA1 KLB PDE4B PPP4C RHOA SEMA6D SLC39A8 SORL1 SPRED2 SRFBP1 ZDHHC5
Column: ADB-29-e13365-s002.xlsx-ST13-Unnamed_10

Genes (420): A3GALT2 ABHD17C ABRAXAS1 ACHE ACP1 ADAM15 ADGRL3 AGBL4 AK8 AKT3 ALKAL2 ANAPC4 ANKRD52 AP1G1 ARHGAP19 ARHGEF2 AS3MT ASAP2 ASH1L ASNS ASPHD1 ATG10 ATP2A1 ATRNL1 ATXN2L AUTS2 BACH2 BAG5 BANK1 BCL11B BDNF BEGAIN BEND7 BHLHE22 BIN3 BLK BMP3 BNC2 BOC BORCS7 BRMS1 BTAF1 BTBD18 C8orf74 CA10 CACNA1C CACNA1D CADM2 CADPS2 CALB2 CAMKMT CBX8 CCDC171 CCDC6 CD19 CD248 CDH13 CDH8 CDK14 CDK19 CENPV CEP170 CHADL CHMP2B CHRM3 CLK2 CMTR2 CNNM2 CNPY2 CNTNAP2 CNTNAP4 CNTNAP5 COA8 COLEC10 COQ10A CPEB3 CPSF6 CPSF7 CRB1 CS CSMD1 CSRNP3 CTNNA1 CTNNA2 CTNNA3 CTPS1 CTSB CUL3 CYB561 CYP7B1 DAB1 DAP3 DBN1 DEFB134 DEFB136 DENND1A DGKI DIMT1 DIPK2A DIXDC1 DLAT DLGAP2 DNAAF10 DNAJB1 DNAJC4 DPYSL4 DSCAM EBF1 EFNA1 EFNA3 EFNA4-EFNA3 EGR1 EIF2B5 EIF4G1 EIF4G3 EMB ENOX1 ENTREP3 EP300 EPHA5 EPO ERI1 ESRRA ESRRG ETF1 EVI2A EVI2B FAM131A FAM167A FAM184A FAM53B FDFT1 FDPS FERMT3 FES FHIT FIGN FOXN3 FOXP1 FOXP2 FRAT1 FRAT2 FSTL5 FURIN GABRA2 GABRB1 GABRG1 GALNT7 GATA4 GBA1 GCC1 GIN1 GIPC1 GLIS3 GON4L GPC6 GPR158 GRB10 GRIA1 GRIK4 GRIN2A GRIN2B GRK6 GRM5 H1-1 H1-5 H2AC6 H2BC13 H2BC15 H2BC4 H3C12 HCN1 HCN3 HDAC9 HFE HIBADH HNRNPR HP1BP3 HTR4 IGF1 IL23A INCA1 INPP4B INSYN1 IPO11 IPO9 ISL1 JAKMIP3 KCNAB1 KCTD13 KCTD19 KHDC4 KIAA1328 KIF17 KIF2A KIRREL3 KLC1 KLHL29 KRTCAP2 L3MBTL2 LAMTOR2 LARGE2 LHX9 LRFN2 LRFN4 LRP1B LRRC4 LRRC41 LRRC4C LRRTM2 MACIR MAGI2 MAPK1 MARK3 MARVELD3 MDH1 MEX3A MFHAS1 MMS19 MPPED2 MRPL11 MSRA MSRB3 MSTO1 MTMR9 MTX1 MUC1 MVB12B NAA11 NAALADL2 NCOR1 NEGR1 NEK7 NEO1 NF1 NFASC NFATC2IP NFIB NKAPD1 NLGN1 NMD3 NOA1 NPAS4 NRXN1 NRXN3 NT5C2 NTRK2 NUDT22 NUP37 OLFM1 OMG OR12D3 OR14J1 OR2J1 OR2J2 OR5B12 OR5V1 OTX2 PAM PARPBP PCCB PCDH7 PCDH9 PEX16 PGBD1 PHC2 PHLPP2 PIGL PINX1 PKLR PLEKHG4 PLXNA2 PNO1 POFUT3 POLR2B POPDC1 POU1F1 PPA2 PPIP5K2 PPM1L PPP1R13B PPP1R3B PPP3CC PPP3R1 PRDM16 PRKCB PRKG1 PRR7 PTCH1 PTMS PTPRF PTPRM RAB11FIP4 RAB25 RABEP2 RANGAP1 RASGRF2 RBBP5 RBFOX1 RBM19 RCE1 REST RGS17 RGS6 RIMKLA RIN1 RIT1 RP1L1 RPS23 RUNX1T1 RYR2 SAMD12 SCAMP3 SCAND3 SCMH1 SDCCAG8 SDHD SDK1 SEMA6D SEPSECS SEPTIN3 SETBP1 SGCZ SH2B1 SH2D5 SH3YL1 SHISA6 SIL1 SIX3 SLC17A3 SLC24A2 SLC29A2 SLC35C1 SLC35G5 SLC39A5 SLC50A1 SLC9A5 SLFNL1 SND1 SNTG1 SORBS3 SORCS3 SOX2 SOX6 SOX7 SPATA20 SPNS1 SPRY2 SPTSSB SRP9 SSR2 ST18 STAG1 STIP1 STK24 STK32C STPG2 SUGCT SUMF1 SYT11 TANC2 TBC1D5 TBC1D9B TBX6 TCEA2 TCF4 TECR TENM2 TET2 TET3 THBS3 TMCC2 TMEM216 TMEM242 TNFRSF11B TNKS TNR TOP6BL TOX TPPP3 TRA2B TRAF3IP2 TRHDE TRIM27 TRIM38 TRIM46 TRMT61A TSHZ2 TSNARE1 TTC19 TUFM UBQLN4 UQCRH USF2 VRK1 WASHC3 WDPCP XKR6 XRCC3 YWHAE YY1AP1 ZBTB10 ZBTB16 ZBTB20 ZC3H7B ZFYVE21 ZIC4 ZKSCAN3 ZKSCAN4 ZKSCAN8 ZNF436 ZNF536 ZNF568 ZNF793 ZNF800 ZSCAN12 ZSCAN16 ZSCAN31 ZSCAN9 ZSWIM7
Column: ADB-29-e13365-s002.xlsx-ST17-Supplementary_Table_17_452_Bonferroni_significant_results_P_2_66_x_10-6_of_gene-based_association_analyses_MAGMA_for_sensation_seeking_factor

Genes (427): A3GALT2 ABHD17C ABRAXAS1 ACACA ACHE ACP1 ADAM15 ADGRL3 AGBL1 AGBL4 AK8 AKT3 ALKAL2 ANAPC4 ANKRD52 AP1G1 ARHGAP19 ARHGEF2 AS3MT ASAP2 ASH1L ASNS ASPHD1 ATG10 ATP2A1 ATRNL1 ATXN2L AUTS2 BACH2 BAG5 BANK1 BCL11B BDNF BEGAIN BEND7 BHLHE22 BIN3 BLK BMP3 BNC2 BOC BORCS7 BRMS1 BTAF1 BTBD18 C8orf74 CA10 CACNA1C CACNA1D CADM2 CADPS2 CALB2 CAMKMT CASP12 CBX8 CCDC171 CCDC6 CD19 CD248 CDH13 CDH8 CDK14 CDK19 CENPV CEP170 CHADL CHMP2B CHRM3 CLK2 CMTR2 CNNM2 CNPY2 CNTNAP2 CNTNAP4 CNTNAP5 COA8 COLEC10 COQ10A CPEB3 CPSF6 CPSF7 CRB1 CS CSMD1 CSRNP3 CTNNA1 CTNNA2 CTNNA3 CTPS1 CTSB CUL3 CYB561 CYP7B1 DAB1 DAP3 DBN1 DEFB134 DEFB136 DENND1A DGKI DIMT1 DIPK2A DIXDC1 DLAT DLGAP2 DNAAF10 DNAJB1 DNAJC4 DPYSL4 DSCAM EBF1 EFNA1 EFNA3 EGR1 EIF2B5 EIF4G1 EIF4G3 EMB ENOX1 ENTREP3 EP300 EPHA5 EPO ERI1 ESRRA ESRRG ETF1 EVI2A EVI2B FAM131A FAM167A FAM184A FAM53B FDFT1 FDPS FERMT3 FES FHIT FIGN FOXN3 FOXP1 FOXP2 FRAT1 FRAT2 FSTL5 FURIN GABRA2 GABRB1 GABRG1 GALNT7 GATA4 GBA1 GCC1 GIN1 GIPC1 GLIS3 GON4L GPC6 GPR158 GRB10 GRIA1 GRIK4 GRIN2A GRIN2B GRK6 GRM5 H1-1 H1-5 H2AC14 H2AC16 H2AC4 H2AC6 H2BC13 H2BC15 H3C11 H3C12 H3C3 H4C13 HCN1 HCN3 HDAC9 HFE HIBADH HNRNPR HP1BP3 HTR4 IGF1 IL23A INCA1 INPP4B INSYN1 IPO11 IPO9 ISL1 JAKMIP3 KCNAB1 KCTD13 KCTD19 KHDC4 KIAA1328 KIF17 KIF2A KIRREL3 KLC1 KLHL29 KRTCAP2 L3MBTL2 LAMTOR2 LARGE2 LHX9 LRFN2 LRFN4 LRP1B LRRC4 LRRC41 LRRC4C LRRTM2 MACIR MAGI2 MAPK1 MARK3 MARVELD3 MDH1 MEX3A MFHAS1 MMS19 MPPED2 MRPL11 MSRA MSRB3 MSTO1 MTMR9 MTX1 MUC1 MVB12B NAA11 NAALADL2 NCOR1 NEGR1 NEK7 NEO1 NF1 NFASC NFATC2IP NFIB NKAPD1 NLGN1 NMD3 NOA1 NPAS4 NRXN1 NRXN3 NT5C2 NTRK2 NUDT22 NUP37 OLFM1 OMG OR12D3 OR14J1 OR2J1 OR2J2 OR5B12 OR5V1 OTX2 PAM PARPBP PCCB PCDH7 PCDH9 PEX16 PGBD1 PHC2 PHLPP2 PIGL PINX1 PKLR PLEKHG4 PLXNA2 PNO1 POFUT3 POLR2B POPDC1 POU1F1 PPA2 PPIP5K2 PPM1L PPP1R13B PPP1R3B PPP3CC PPP3R1 PRAG1 PRDM16 PRKCB PRKG1 PRR7 PTCH1 PTMS PTPRF PTPRM RAB11FIP4 RAB25 RABEP2 RANGAP1 RASGRF2 RBBP5 RBFOX1 RBM19 RCE1 REST RGS17 RGS6 RIMKLA RIN1 RIT1 RP1L1 RPS23 RUNX1T1 RYR2 SAMD12 SCAMP3 SCAND3 SCMH1 SDCCAG8 SDHD SDK1 SEMA6D SEPSECS SETBP1 SGCZ SH2B1 SH2D5 SH3YL1 SHISA6 SIL1 SIX3 SLC17A3 SLC24A2 SLC29A2 SLC35C1 SLC35G5 SLC39A5 SLC50A1 SLC9A5 SLFNL1 SND1 SNTG1 SORBS3 SORCS3 SOX2 SOX6 SOX7 SPATA20 SPNS1 SPRY2 SPTSSB SRP9 SSR2 ST18 STAG1 STIP1 STK24 STK32C STPG2 SUGCT SUMF1 SYT11 TANC2 TBC1D5 TBC1D9B TBX6 TCEA2 TCF4 TECR TENM2 TET2 TET3 THBS3 TMCC2 TMEM216 TMEM242 TNFRSF11B TNKS TNR TOP6BL TOX TPPP3 TRA2B TRAF3IP2 TRHDE TRIM27 TRIM38 TRIM46 TRMT61A TSHZ2 TSNARE1 TTC19 TUFM UBQLN4 UQCRH USF2 VRK1 WASHC3 WDPCP XKR6 XRCC3 YWHAE YY1AP1 ZBTB10 ZBTB16 ZBTB20 ZC3H7B ZFYVE21 ZIC4 ZKSCAN3 ZKSCAN4 ZKSCAN8 ZNF436 ZNF536 ZNF568 ZNF793 ZNF800 ZSCAN12 ZSCAN16 ZSCAN31 ZSCAN9 ZSWIM7
Column: ADB-29-e13365-s002.xlsx-ST17-Unnamed_8

Genes (451): A3GALT2 AASDH ACP1 ACTN1 ADAM15 ADAMTS9 ADGRL3 ADSL AFF3 AGTPBP1 AHCYL2 AKT3 ALDOA ALKAL2 AMD1 ANKRD52 AP1G1 APOBR AQP10 ARHGEF2 ARID1B ARL17A ARL3 AS3MT ASF1B ASH1L ATAD5 ATP2A1 ATP6V0A2 ATRNL1 ATXN1L AUTS2 B3GALNT1 BAG5 BBS1 BBS4 BBX BDNF BEGAIN BHLHA9 BLK BORCS7 BRD8 BRMS1 C2orf78 CACNA1D CADM2 CARD11 CBX8 CCDC144A CCDC172 CD34 CDH8 CDK19 CELF4 CENPV CEP170 CFAP299 CFAP57 CHADL CHL1 CITED2 CLDN23 CLEC18A CLK2 CMTR2 CNIH2 CNNM2 CNTN2 COA8 COL5A1 COPRS COQ10A CPEB3 CREB3L1 CRY2 CS CSMD2 CSRNP3 CTNNA1 CTSB CUL3 CYB561 CYP2F1 DBN1 DDOST DECR1 DEFB103A DEFB104A DEFB107A DEFB107B DEFB134 DEFB136 DENND1A DGKI DGUOK DHX15 DIMT1 DIPK2A DIXDC1 DLAT DLGAP2 DNAJB1 DNAJC15 DNAJC4 DSTYK EBF1 EFCAB11 EFNA1 EFNA3 EGR1 EHBP1 EIF3CL EIF4G3 EIF5 EMB EML2 ENOX1 ENTREP3 EP300 EPB41L3 EPCAM ERCC8 ERI1 ESRRG ETF1 EVI2A EVI2B FAM13A FAM167A FAM184A FBXW10B FDPS FES FHIP2A FHOD1 FIGN FKBP2 FOXO1 FOXP1 FOXP2 FRAT1 FRAT2 FREM1 FSCN3 FZR1 GABBR1 GABRA2 GABRA4 GABRB1 GALNT7 GALNTL6 GATA4 GBA1 GCC1 GFRA1 GIN1 GIPC1 GOLGA6B GON4L GPX6 GRAMD1C GRIA1 GRIA4 GRIN2A GRM4 GTF3C6 H1-2 H1-4 H1-5 H1-6 H2AC13 H2BC11 H2BC13 H2BC15 H2BC5 H3C12 H4C3 HACD2 HAMP HCN3 HFE HIBADH HIVEP3 HMGB1 HNRNPR HP1BP3 HS6ST1 HSD17B3 HSPA9 HTR1F HTR3B HYDIN IL27 IL6R INPP4B ISL1 IST1 ITPRID1 JAKMIP3 KCTD13 KDM3B KDM4A KHDC4 KIAA1328 KIF17 KIF2A KLC1 KLC2 KPNA4 KRTCAP2 L3MBTL2 LAMTOR2 LARGE2 LCORL LHPP LMO4 LRRC36 LRRC37B LRRC4 LRRC41 LRRTM2 MACIR MAGI1 MAL2 MAPK1 MAPKAP1 MARK3 MARVELD3 MEX3A MFHAS1 MGAT4B MLF2 MPLKIP MRC2 MRPL11 MRPS30 MSRA MSTO1 MTMR9 MTSS2 MTX1 MUC1 MUC5AC MYO1C NAGA NCOR1 NEIL2 NEK6 NEO1 NF1 NFASC NFATC2IP NKAPD1 NMD3 NPAS4 NPIPB11 NPIPB7 NPIPB8 NQO1 NRXN3 NSD1 NSF NT5C2 NTRK2 NUDT22 NUFIP2 OMG OPRM1 OR12D3 OR14J1 OR2J1 OR2J2 OR2J3 OR2W1 OR5V1 PA2G4 PAN2 PAPOLA PARP8 PDIA6 PEX16 PGAM1 PGBD1 PHC2 PHF5A PHLPP2 PIGL PIK3AP1 PIKFYVE PINX1 PIP4P2 PIP5K1B PITPNA PKLR PLCH2 PLD5 PLEKHG4 PLXNA2 PMVK PNO1 POP7 POPDC1 POTEF PPIL2 PPIP5K2 PPP1R13B PPP1R3B PPP3R1 PREPL PRKACA PRKCA PRR23D1 PRR23D2 PRR7 PRSS55 PTH2R PTK6 PTMS PTN PTPRF RAB11FIP4 RABEP2 RANGAP1 RASGRF2 RBX1 RCE1 REC114 REEP2 REST REV3L RGS6 RIN1 RIT1 RNF41 RP1L1 RPS23 RUSC1 SAMD14 SCAMP3 SCAND3 SDCCAG8 SDHAF2 SDHAF3 SDK1 SEL1L3 SETBP1 SF3B2 SFXN2 SH2B1 SH2D5 SIL1 SIX3 SLC24A2 SLC25A17 SLC29A2 SLC35G5 SLC38A11 SLC39A14 SLC39A5 SLC3A1 SLC50A1 SLC9A5 SLCO6A1 SLFNL1 SND1 SNX11 SOX7 SPAG11A SSBP2 STIP1 STK24 STK32C SYT11 SZT2 TAC1 TAT TBC1D26 TBC1D5 TBX6 TCEA2 TCF4 TECR TEF TENM2 TET2 TET3 THBS3 TIMM17A TIMM8B TKT TLK2 TLL2 TMED4 TMEM18 TNKS TNNI3K TOP1 TOX TPGS2 TRIM46 TRMT61A TRPT1 TSNARE1 TTC39B TTI2 TUBA3E TVP23C UBE2Q1 UBQLN4 UGP2 UQCC2 UROC1 USF2 UTP6 VAC14 VIP VPS54 VRK1 WBP1L WNK2 WNT9B XKR6 XPNPEP3 XRCC3 YPEL1 YY1AP1 ZBTB10 ZBTB17 ZBTB7B ZC3H10 ZFP30 ZFYVE21 ZKSCAN3 ZKSCAN4 ZNF165 ZNF292 ZNF436 ZNF512B ZNF568 ZNF705B ZNF705D ZNG1E ZSCAN12 ZSCAN16 ZSCAN23 ZSCAN31 ZSCAN9 ZSWIM6 ZSWIM7 ZXDC
Column: ADB-29-e13365-s002.xlsx-ST18-Unnamed_8

Genes (650): AASS ABCG5 ABCG8 ABLIM1 ABRAXAS1 ACOT12 ACTG2 ACTN1 ADAM15 ADAMTS9 ADAP2 ADCK1 ADGRL1 ADGRL2 ADGRL3 ADPGK AGTPBP1 AK2 AK7 AKAP6 AKT3 ALDH1L1 ALG9 ANKRD52 ANTXR2 ARF5 ARHGAP19 ARHGEF2 ARID1B ARL14 ARL14EP ARL3 ARL9 ASCC3 ASF1A ASH1L ATAD5 ATP10B ATRNL1 ATXN2L AUTS2 BACH2 BAG5 BAK1 BANK1 BBS4 BBX BDNF BEND5 BHLHA9 BHLHE22 BLK BMP10 BNC2 BORCS7 BRD8 BRINP3 BRMS1 BRSK2 BTAF1 C19orf12 C1QC C2CD2L C8orf74 CA10 CACNA1C CACNA1D CADM2 CALB1 CALB2 CAMKMT CARD11 CARMIL1 CBX1 CBY3 CCDC149 CCDC171 CCDC178 CCDC186 CCDC191 CCDC92 CCNE1 CCS CD19 CD200R1L CD34 CD46 CD47 CDC23 CDC25C CDC42BPB CDC73 CDH10 CDH2 CDH8 CDIN1 CDK19 CELF4 CEP112 CEP135 CEP170 CFAP206 CFH CGA CHCHD6 CHD1 CHMP2B CHRM2 CHRNB2 CHST13 CKMT2 CLDN23 CLK2 CMTR2 CMYA5 CNIH2 CNNM2 CNTN2 CNTNAP2 CNTNAP5 COBLL1 COL5A1 COQ10A CPEB3 CR1L CR2 CRACD CRB1 CRB2 CRY2 CRYBA1 CSMD1 CTNNA1 CTNNA3 CTNNAL1 CTPS1 CTSB CTSC CUL3 CXXC4 CYLD CYP17A1 CYP7B1 DAAM2 DAP3 DAZL DBN1 DCAF4 DCST1 DDC DDOST DECR1 DEFB134 DEFB136 DEFB4B DEK DENND1A DENND1B DGKI DGUOK DHX15 DIXDC1 DLAT DLX5 DNAJB1 DNAJC15 DNAJC4 DPYD DPYSL4 DRAM1 DRD3 DSTYK DTL DUSP11 DUSP26 DYNAP DYNC2LI1 EFCAB13 EFNA1 EFNA3 EGR1 EHBP1 EIF4G3 EIF5B ELP2 EMB EML5 ENOX1 ENTREP3 EP300 EPHA5 EPHA7 EPN3 ERI1 ERICH1 ETF1 EVI2A EVI2B EXOC4 EYS FAM110C FAM131A FAM167A FAM184A FAM53B FAM78B FARP1 FBP2 FDFT1 FDPS FES FHIP2A FHOD3 FIGN FKBP2 FNDC1 FOXP1 FOXP2 FRAT1 FRAT2 FREM1 FSTL5 FURIN GABRA2 GABRA4 GABRB1 GABRG1 GADL1 GAL3ST3 GALNT7 GATA4 GBA1 GFRA3 GIGYF1 GIPC1 GLTP GNS GON4L GP1BA GPC5 GPX5 GPX6 GRAMD1C GRB14 GRIK4 GRIN2A GRIN2B GRM8 GSTO1 GUCA2A H1-2 H1-5 H1-6 H2AC13 H2AC6 H2BC11 H2BC12 H2BC13 H2BC5 H3C12 H4C11 H4C3 HAMP HCN1 HCN3 HCN4 HFE HIGD2B HMGB4 HMMR HP1BP3 HS6ST1 HSPA9 HTR1F HYDIN IFIT1 IGSF5 IKZF5 IL27 IL6R INPP4B IPO11 IPO5 IZUMO3 JAKMIP3 KDM1B KDM3B KIAA1328 KIF13A KIF17 KIF18A KIF20A KIF2A KIRREL3 KLC1 KLHL29 KMT2E KPNA4 KRTAP8-1 L3MBTL2 LAMTOR2 LAP3 LCOR LECT2 LGI3 LHPP LIN28B LMO4 LRFN5 LRP1B LRPPRC LRRC4 LRRC4C LRRTM2 LZTS1 MACIR MAGI2 MAK16 MAPK1 MAPKAP1 MARK3 MARVELD3 MAT2B MDFIC METTL15 MFHAS1 MICAL2 MITF MLF2 MMP9 MOCOS MOCS1 MPPED2 MRC2 MRPL11 MS4A8 MSH2 MSH3 MSL2 MSRA MSTO1 MTMR9 MTX1 MUC1 MUC5AC MYBPC1 MYL6B MYT1L NAALADL2 NAPRT NAV3 NBN NCAPG NCOR1 NEGR1 NEK6 NEO1 NEUROD6 NF1 NFASC NFAT5 NFYC NLGN1 NLRX1 NMD3 NOA1 NOX3 NPAS4 NRP1 NRXN1 NRXN3 NT5C2 NTRK2 NUDT22 NUP37 NUPR1 OGDH OLFM4 OMG OR12D3 OR1L1 OR2B2 OR2B3 OR2J2 OR2W1 OTUB1 OTX1 P2RX3 PAICS PALB2 PAM PAPOLA PAQR3 PARD3B PARP8 PAX4 PCCB PCDH7 PCDH9 PDGFD PDIA6 PGBD1 PHC2 PHF21A PHF5A PHLPP2 PHYHIP PIGL PINX1 PKLR PLCG1 PLD5 PLXNA1 PLXNA2 PNO1 POM121L2 POMGNT2 POP7 PPIL2 PPIP5K2 PPM1B PPM1L PPP1R15B PPP1R3B PPP2R3A PPP3CA PRKACA PRKCA PRKN PROSER1 PRPF6 PRR15L PRR7 PRSS16 PRSS55 PSIP1 PSMD2 PTH2R PTK6 PTMS PTPRF PXDNL QTMAN RAB27B RANGAP1 RASGRF2 RBBP5 RBFOX1 RBX1 RCE1 REEP2 REST REV3L RFX1 RGS6 RIN1 RIT1 RNF135 RNF41 RP1L1 RPGRIP1L RPRD1A RUNX1T1 RUSC1 RXFP4 SALL1 SATB1 SBK1 SCAMP3 SCAND3 SCMH1 SCN2A SDCCAG8 SDHAF3 SDK2 SDSL SEMA6D SETBP1 SEZ6L2 SFXN2 SGCZ SH2B1 SH2D4A SH2D5 SH3YL1 SHE SIDT1 SIL1 SKAP1 SLC16A7 SLC16A9 SLC17A2 SLC22A16 SLC24A2 SLC26A5 SLC26A7 SLC29A2 SLC34A1 SLC35G5 SLC38A11 SLC39A14 SLC39A6 SLC3A1 SLC50A1 SLC5A9 SLC7A11 SLC9A2 SLC9A5 SLFNL1 SLIT1 SMARCC2 SMIM8 SNAPC3 SND1 SNTG1 SNX13 SORCS3 SOX5 SOX6 SOX7 SP2 SPACA9 SPATA20 SPATA6 SPICE1 SPMAP2L SPMIP7 SPTBN2 SQOR SRP14 SSBP2 ST13 ST18 STK24 STK32C STPG2 STRAP STRBP SUGT1 SYNE1 SYNGAP1 SYT11 SZT2 TAT TBC1D5 TBCA TBX6 TCF4 TDRD10 TEFM TEKT3 TET2 TET3 TFEC THADA THBS3 THRB TIMM8B TLL2 TM9SF3 TMC3 TMCO5A TMEM151A TMEM182 TMEM252 TMEM87A TMF1 TNFRSF11A TNKS TNN TOLLIP TOX TPD52L2 TPH2 TRAF3 TRARG1 TRIM16 TRIM27 TRIM38 TRIM46 TRIM8 TRMT61A TRPC6 TRPC7 TRPT1 TRUB1 TTC39B TTI2 TUFM TVP23C TXNDC9 U2SURP UBE2Q1 UBXN10 USH2A UTP20 VAC14 VGLL3 VIP VPS29 VTA1 WBP1L WDPCP WDR25 WDR41 WIF1 WNT16 XKR6 XPNPEP3 XRCC3 YPEL1 YWHAZ YY1AP1 ZBTB20 ZBTB41 ZBTB7B ZDHHC23 ZEB2 ZFP64 ZFYVE16 ZKSCAN3 ZKSCAN4 ZKSCAN8 ZNF165 ZNF184 ZNF19 ZNF292 ZNF326 ZNF362 ZNF365 ZNF436 ZNF461 ZNF512B ZNF529 ZNF536 ZNF567 ZNF568 ZNF569 ZNF790 ZNF793 ZNF800 ZNF829 ZNF875 ZSCAN12 ZSCAN16 ZSCAN23 ZSCAN31 ZSCAN9 ZSWIM6 ZSWIM7
Column: ADB-29-e13365-s002.xlsx-ST19-Unnamed_8

Paper: PMC10882188 (part 1 of 2)
